Paper: PMC10889602
Gene lists read by software from the paper's tables and supplementary files (Rummagene). Names were converted to human gene symbols, whatever the organism studied; row order is not kept.

Column: ijms-25-02299.nxml-Table_1-Gene
Genes (5): AGTR1, CHRM3, EDNRA, EDNRB, F2R
